Paper: PMC4875974
Source: Rummagene, which extracts columns of genes from supplementary tables. Genes are given as human symbols even where the study used another organism, and not in the table's order.

Column: BMRI2016-4895476.nxml--Disease_gene
Caption: In this study, cardiovascular diseases are also predicted to be highly related to PM2.5. **Table 3**  Detailed information on 18 cardiovascular related genes with permutation FDR less than 0.05JUPPTGS2CYP1A1PPARGC1ACCL2ID1SGK1FBN2ID2PROCFGGBMP6EGR1IL6STSTAT4SOX9
Genes (18): BMPR2, DSP, ELN, EPHX1, F13A1, F5, HNF1B, IL6, NEUROD1, NR3C2, OLR1, PKP2, PNMT, PPARG, PTGIS, TCF4, TCF7L2, TNFSF4

Column: BMRI2016-4895476.nxml--Most_related_PM2_5_gene
Genes (16): BMP6, CCL2, CYP1A1, EGR1, FBN2, FGG, ID1, ID2, IL6ST, JUP, PPARGC1A, PROC, PTGS2, SGK1, SOX9, STAT4
